Source: Rummagene, which extracts columns of genes from supplementary tables. Genes are given as human symbols even where the study used another organism, and not in the table's order.

Genes (26): DYNC1H1 SLC13A5 STXBP6 SCN2A GLB1 MECP2 ATP1A3 MED13L WWOX DHRS9 PIGN TBC1D24 SCN3A PHF21A CHD2 CACNA1A SHANK3 ATP6V1A SCN1A GABRB3 KCNC2 SMC1A PCDH19 ALDH7A1 KCNT1 TSC2
Column: ijms-25-01146.nxml-Table_3-Gene

Paper: PMC10816140
